Gene lists read by software from the paper's tables and supplementary files (Rummagene). Names were converted to human gene symbols, whatever the organism studied; row order is not kept.

Genes (8): SNX27, DENND1B, PACSIN2, EHD1, DENND1A, PACSIN3, PRRT2, PICALM
Column: fncel-15-804592.nxml--Unnamed_0
Caption: associated with depression and anxiety and details their roles in endocytosis and endosomal sorting (**Table 3**)  Gene, transcript and protein changes associated with depression and anxietyPKCβ-arrestin1 and 2PACSIN3DENND1ADENND1BFlotillin-1EHD1RabGAP1LRab4BPICALMRac1PACSIN2Rab5Rab7SNX27

Paper: PMC8912961
